Paper: PMC11735403 (part 5 of 5)
Gene lists read by software from the paper's tables and supplementary files (Rummagene). Names were converted to human gene symbols, whatever the organism studied; row order is not kept.

Column: 41588_2024_2014_MOESM3_ESM.xlsx-11Subgroup_enriched_27me3_peaks-promoter
Genes (1131): A1CF A2M A4GALT AADAC ABCA2 ABCB5 ABCB7 ABCC4 ABCC9 ABCD2 ABHD1 ABHD15 ABHD16B ABHD6 ABLIM3 ACE ACRV1 ACSBG1 ACSL4 ACTRT1 ADA2 ADAM29 ADAMTS14 ADGRG1 ADGRL3 ADGRL4 AEBP1 AFF2 AFF3 AGBL4 AGFG2 AGR3 AGTR2 AKAP14 AKR7L ALDH1A1 ALG13 ALOX5AP ALX1 AMER1 AMOTL2 AMPD2 AMTN ANGPTL1 ANKDD1A ANKRD13A ANKRD30A ANKRD33B ANKRD34A ANO2 ANXA1 ANXA13 ANXA2 AP3D1 APBA2 APBB2 APELA APOH APOOL APP APRT AQP5 ARAF ARAP3 ARHGEF10 ARHGEF6 ARID5B ARL13A ARMCX1 ARMCX2 ARMCX4 ARPP21 ARSD ARSF ARSG ARSH ASB16 ASIC1 ASIC3 ASS1 ASXL3 ATG14 ATG9B ATOH8 ATP11C ATP1A4 ATP1B2 ATP1B4 ATP2B3 ATP2C1 ATP6AP2 ATP7A ATP8B2 ATRNL1 ATRX B3GALT5 BAHD1 BCAT2 BCKDHA BCOR BCORL1 BEND7 BET1 BEX4 BHLHA15 BICDL1 BID BLOC1S3 BMAL1 BMI1 BOC BPIFB1 BRICD5 BRINP3 BRWD3 BSG BTC BTLA C10orf71 C1GALT1C1 C1QL3 C2CD4A C6 C7 CA11 CA14 CA2 CA4 CA5B CABCOCO1 CABLES1 CACNA1A CACNA1D CACNA2D4 CACNG5 CALHM1 CALHM2 CAMK2A CAMK2N1 CAPN6 CARD9 CARMIL3 CASK CASP7 CASQ1 CBFA2T3 CBLL2 CC2D2B CCDC120 CCDC136 CCDC172 CCDC178 CCDC188 CCDC22 CCDC39 CCDC73 CCER2 CCND1 CCND3 CCNQ CD164 CD164L2 CD200 CD27 CD300A CD5 CDC14C CDC42BPG CDH1 CDH10 CDH23 CDH5 CDH6 CDKL5 CECR2 CELF2 CEND1 CENPI CEP131 CEP170B CETN1 CFAP144 CFAP161 CFAP47 CFAP57 CFAP91 CFH CFTR CGAS CHADL CHD3 CHM CHMP4C CHRDL1 CHRM3 CHRM4 CHST7 CIRBP CKB CLCN4 CLCN5 CLDN18 CLEC19A CLIP2 CLK1 CLU CLVS2 CLYBL CMTM3 CNBD1 CNGB3 CNIH2 CNKSR2 CNNM1 CNR1 CNTN1 CNTN2 CNTNAP3B CNTNAP5 COL11A1 COL16A1 COL27A1 COMTD1 COX7B CPD CPEB2 CPEB4 CPLX3 CPNE6 CPNE8 CPSF4L CRIM1 CRISPLD2 CSDC2 CSF1R CSF3 CSMD3 CSNK1E CSNK2A1 CSPG5 CSTF2 CT47A6 CTSZ CXADR CXCL14 CXCL2 CXCL3 CXCR3 CXXC4 CYBB CYBRD1 CYFIP1 CYLC1 CYSLTR1 CYYR1 DAB2 DACH2 DCAF8L1 DCAF8L2 DCUN1D5 DCX DDX53 DENND1B DGKK DGKQ DIAPH2 DIPK2B DLGAP1 DMD DNAH1 DNAH17 DNAJC5B DOC2B DOCK11 DOK6 DRC1 DRD5 DUSP21 DUSP5 DUSP6 DUSP7 DYNLT3 EBF2 EBP ECE2 EDA EDA2R EDIL3 EDN2 EEF2 EFHC2 EFHD2 EFNB1 EGFLAM EHD3 EIF4G3 ELAVL3 ELAVL4 ELK3 EMX1 ENG ENOX1 ENOX2 EOMES EPAS1 EPGN EPHA6 EPHA8 ERBB4 ERCC6L EREG ESX1 ETS2 EVI5L EXOC3L1 EYA1 EYA2 F2 F7 F9 FAAH2 FADS3 FAIM2 FAM110D FAM120C FAM13C FAM170B FAM178B FAM20C FAM221A FAM222A FAM47A FAM47B FAM47C FAM50A FAM90A1 FAM9B FAM9C FASN FBN3 FER1L6 FGD1 FGD3 FGD5 FGF13 FGF2 FGF9 FGFR4 FGR FKBP5 FLNC FMR1 FOLH1 FOXN4 FOXP3 FOXS1 FPGS FRAS1 FREM3 FRMPD1 FRMPD4 FRRS1L FSTL5 FTCD FTHL17 FUNDC1 FUT7 FUT9 FXYD2 G6PD GAA GAB2 GABRA1 GABRB1 GABRG2 GABRR3 GALNT11 GALT GAS1 GAS7 GCNA GCNT2 GDI1 GDPD5 GEMIN8 GFAP GK GLDC GLIPR1 GLRA2 GLRA3 GLT1D1 GLUD2 GNL3L GOLGA7B GP1BA GPBAR1 GPD1L GPER1 GPIHBP1 GPKOW GPM6B GPR119 GPR174 GPR31 GPR37L1 GPR63 GPR85 GPR87 GPRASP1 GPRASP2 GRHL1 GRIN2C GRIP2 GRM4 GRXCR1 GUCY2D GUCY2F GYG2 GYPB GYPC GYPE HAPLN3 HDAC1 HDAC8 HDAC9 HDX HERC3 HERC5 HGF HIVEP2 HK1 HNF4G HOOK1 HP HPCA HPCAL1 HPRT1 HRCT1 HSBP1L1 HSD17B1 HTATIP2 HTN1 HTR2C HUWE1 IDS IGF1R IGFALS IGFBP5 IGFBP6 IGLL5 IGSF1 IGSF10 IGSF21 IKBKE IKBKG IL13RA1 IL13RA2 IL15 IL16 IL17RE IL1RAPL1 IL1RAPL2 INHBB INHBE INPP4B INTS6L IQCF6 IQSEC3 IRS2 IRS4 ISG20 ISYNA1 ITGB1BP2 ITM2A ITPR1 JADE3 KCNA10 KCNA5 KCNB2 KCNC4 KCND2 KCNE5 KCNIP4 KCNJ6 KCNJ8 KCNMA1 KCNMB1 KCNT2 KCTD8 KDM5D KIAA0040 KIAA1210 KIAA1755 KIF12 KIF13A KIF1A KIF25 KIF5C KIFC2 KIRREL1 KLF8 KLHL15 KLHL29 KLHL32 KLHL34 KLHL4 KLRC1 KRABD4 KRTAP11-1 KRTAP21-1 KRTAP21-2 KRTAP21-3 KRTAP4-7 KRTAP4-8 KRTAP6-2 KRTAP8-1 KSR2 L1TD1 LAGE3 LAMC2 LANCL3 LAPTM4B LAT2 LATS2 LCP2 LDHA LDLRAD4 LDOC1 LGALS1 LGALS12 LHFPL1 LHX2 LHX4 LINGO1 LINGO2 LITAF LMX1A LPAR4 LRCH2 LRP10 LRP2 LRRC31 LRRC4 LRRC55 LRRC74B LRRK2 LRRN3 LRRTM4 LRTM2 LTC4S LUZP2 LUZP4 LYL1 MAGEB10 MAGEB16 MAGEB18 MAGEB3 MAGEB5 MAGEB6 MAGEC1 MAGEC2 MAGEE1 MAGEE2 MAGI3 MAGIX MAGT1 MAK MAMLD1 MAN2A1 MAOA MAOB MAP1LC3C MAP3K1 MAP3K12 MAP3K13 MAP3K9 MAPK11 MAPK12 MAPK13 MAPRE2 MARCHF1 MASP2 MBNL3 MBTPS2 MCF2 MCMDC2 MCTS1 MCUB MDFIC MDGA2 MECOM MEF2B MFAP2 MFRP MICALL1 MID1 MID1IP1 MID2 MILR1 MLLT3 MLN MMGT1 MMP13 MMP14 MMP15 MMP2 MMP28 MORC4 MOSPD1 MPP1 MPPED2 MRAS MSANTD4 MSRB3 MT4 MTM1 MTMR1 MTMR11 MUC1 MXRA5 MYEOV MYF5 MYF6 MYL1 MYL10 MYL9 MYLK3 MYO10 MYOZ2 MYRIP NAALAD2 NADK NALCN NALF1 NALF2 NBEA NBL1 NCAM2 NCEH1 NCF2 NDUFAF4 NEK7 NET1 NETO2 NEXMIF NEXN NFASC NFIA NGEF NID1 NKRF NLRC3 NME9 NMNAT2 NONO NOTCH2 NOXO1 NPTXR NPVF NR1H4 NR3C2 NR4A1 NRG1 NRK NRN1 NSUN7 NUDT4 NXPH1 NXPH4 NXT2 NYX OBSCN OCRL OLIG1 OPHN1 OPN1LW OPRD1 OPRK1 OR13C5 OR13G1 OR13H1 OR1C1 OR51V1 OR5AC2 OR5D16 OR5K4 OR6F1 OR8H1 ORM2 OTUD5 OXR1 P2RY10 P2RY11 P2RY12 P2RY13 P4HA2 PABPC1L PABPC5 PAK3 PALM2AKAP2 PANX2 PAQR9 PARD6B PBDC1 PBX1 PC PCDH11X PCDH12 PCDH15 PCDH19 PCDHB2 PCDHGA5 PCGF5 PCK2 PCLO PCOLCE2 PCSK2 PDGFRB PDHA1 PDPN PDZRN3 PEX5L PGAM2 PGAM4 PGCKA1 PGRMC1 PHC2 PHF6 PHF8 PHIP PHKA2 PHLDB3 PHLPP1 PIEZO2 PIGR PIGZ PIK3R1 PIM2 PIN4 PIP4P2 PJA1 PKHD1 PLA2G2E PLA2G4F PLA2G6 PLAAT3 PLAAT5 PLAC1 PLAT PLCXD3 PLEK2 PLEKHB1 PLIN3 PLPPR4 PLS3 PLXNB3 PLXNC1 PMAIP1 PNLIP PNLIPRP3 PNMA3 PNPLA3 PNPLA4 PODXL POF1B POU3F2 POU3F4 POU4F2 POU6F2 PPARG PPDPFL PPEF1 PPFIA3 PPFIA4 PPP1R2C PPP1R3A PPP1R42 PPP2R5A PPP4R3C PRAF2 PRAM1 PRB3 PRICKLE3 PRICKLE4 PRIMA1 PRKCA PRKD1 PRKG2 PRLR PROKR2 PRPS1 PRPS1L1 PRR32 PRRG1 PRRG4 PRRT3 PRSS12 PRUNE2 PTER PTGER2 PTGS2 PTPN14 PTPRC PTPRR PTPRZ1 PWWP3B RAB34 RAB3IL1 RAB3IP RAB40A RAB40AL RADX RAI2 RALGPS2 RALYL RAP2C RASD1 RASSF1 RASSF9 RBFOX1 RBFOX2 RBM41 RBM47 RBMX2 RBMXL2 RBMXL3 REEP1 REL RFX8 RGS20 RGS9BP RHOQ RHOXF1 RILPL2 RIN3 RINL RIPOR1 RLBP1 RLIM RNF112 RNF122 RNF128 RNF152 RNF24 ROBO2 RORC RP1 RP2 RPA4 RPEL1 RPS6KA2 RPS6KA6 RPUSD3 RRAGB RREB1 RS1 RTL3 RTL8A RTL8B RTL8C RTN1 RUNDC3B RXFP1 S100A1 SACS SAMD7 SAXO4 SAXO5 SCG5 SCGB1A1 SCML1 SCML2 SEMA3A SEMA6A SEPTIN6 SEPTIN9 SERP2 SERPINA7 SERPINI1 SERTM2 SETBP1 SEZ6 SGCE SGCZ SGK3 SGSM1 SH2D1A SH2D3C SH3BP1 SH3KBP1 SHCBP1L SIGLEC15 SIM1 SKIDA1 SLC14A1 SLC16A2 SLC16A6 SLC16A7 SLC22A23 SLC25A18 SLC25A19 SLC25A43 SLC26A9 SLC28A1 SLC29A1 SLC2A3 SLC2A9 SLC35A2 SLC38A1 SLC38A2 SLC4A2 SLC5A8 SLC6A15 SLC6A6 SLC7A13 SLC9A6 SLC9A7 SLCO1C1 SLCO5A1 SLITRK3 SLITRK4 SMARCA1 SMC4 SMIM24 SMIM30 SMIM9 SMO SMPX SMS SMTNL1 SNED1 SNTG1 SORBS2 SOWAHD SOX14 SPAG1 SPAG6 SPANXN1 SPANXN3 SPANXN4 SPARC SPATA16 SPATA31C2 SPATC1L SPHK1 SPIC SPIN2A SPIN2B SPIN3 SPIN4 SPINK14 SPINK5 SPOCK3 SPP1 SPSB1 SRGAP1 ST18 ST8SIA2 ST8SIA5 STAB1 STAG2 STAMBPL1 STARD5 STATH STEEP1 STOX2 STRA6 STRIT1 SUCNR1 SUGCT SULT1A1 SULT1E1 SULT2A1 SUPT20HL1 SUPT20HL2 SUSD3 SUV39H1 SV2A SWAP70 SYDE2 SYN2 SYNGR2 SYP SYT7 SYTL4 TAB3 TAF9B TAFA5 TAMALIN TAS2R42 TASL TBC1D1 TBC1D10A TBC1D8B TBL1X TBL2 TBR1 TCEAL4 TCERG1L TCF7L2 TCIRG1 TCP10L TENM1 TENM4 TENT5D TEX13A TEX13B TEX15 TEX29 TFDP3 TGFBI TGIF2LX THBS2 THEMIS2 TICAM1 TIMM10 TIMP2 TINCR TKTL2 TM4SF18 TMBIM1 TMC3 TMC5 TMCC3 TMEM164 TMEM225 TMEM273 TMEM47 TMEM98 TMIE TMLHE TMPRSS15 TMSB15B TMSB4X TNFRSF19 TNIK TNMD TNNC2 TOR2A TOX TP53I11 TPO TRERF1 TRHR TRIM14 TRIM43 TRIM43B TRIM51 TRIM71 TRIP6 TRO TRPC5OS TRPC7 TSC22D3 TSPAN7 TSPYL2 TSR2 TTC14 TTC29 TTC5 TTLL2 TWIST2 TXLNG TXNDC2 UBAP2 UBASH3B UBE2A UBE2NL UBQLN2 UNC5D UNC93A UPF3B UPRT UQCR11 USP11 USP51 USP53 USP9X VASH2 VAT1L VBP1 VCAM1 VCX2 VCX3A VEGFA VIL1 VPS41 VSIG1 VWC2L VWCE WDR13 WDR44 WDR64 WFS1 WIPI1 WSCD2 WWC3 XIAP XK XYLT2 YIPF6 YIPF7 YWHAG YY2 ZBTB21 ZCCHC12 ZDHHC15 ZDHHC23 ZFP36L1 ZIC3 ZMAT1 ZMYM3 ZNF114 ZNF157 ZNF275 ZNF280C ZNF385C ZNF41 ZNF449 ZNF521 ZNF630 ZNF648 ZNF652 ZNF703 ZNF711 ZNF75D ZNF804A ZNF81 ZXDA ZXDB

Column: 41588_2024_2014_MOESM3_ESM.xlsx-13_27me3_GISTIC_overlap_genes-Extended_data_Fig3a_genes
Genes (62): A4GALT ABHD16B ANAPC5 AP3D1 APC2 C5orf47 C5orf58 CD109 CDRT15L2 CGAS CIAO3 CPT1B CSDC2 CTSE FAM20C FCN2 FGFR4 FOXI1 GMCL2 HCAR1 HK1 HKDC1 HNF1A IGFALS IKBKE KCNIP1 KCNMB1 LCP2 LRRC43 LTC4S MCAT MIOX MSRB1 MYMK NFAM1 NOXO1 OLFM1 P2RX4 P2RX7 PDGFA PLIN2 PRR5 PRR7 RDM1 RHBDF1 RHEX RILPL2 RXRA SAXO1 SEPTIN3 SEPTIN4 SLC17A9 SLC26A9 SLC34A1 SRGN TAFA5 TRIB3 TSPO UPK3A UQCR11 WDR24 ZNF556

Column: 41588_2024_2014_MOESM3_ESM.xlsx-13_27me3_GISTIC_overlap_genes-Unnamed_1
Genes (99): ABHD16B ACAP3 AGXT ANKRD65 AP3D1 APC2 APOD APRT AQP12A AQP12B ATAD3C B3GALT6 BCL7B BDH1 BSG C5orf47 CA5A CAMP CBFA2T3 CD109 CDH16 CEND1 CGAS CIAO3 CLDN3 CLDN4 CLIP2 COL6A1 CPT1B CRAMP1 DEFB131A DRD5 ELN EXOC3L1 FAM186A FAM20C FGFR4 FTCD FZD7 GFER GLDC GMCL2 HSD11B2 IFITM10 IGFALS KDM4C KIF1A KLHL17 LAPTM4B LAT2 LCAT LSP1 LTC4S MAB21L4 MAP4 METTL27 MIOX MPG MSRB1 MUC2 MUC20 MUC6 NADK NEU4 NHLRC4 NOB1 NOXO1 PCBP3 PDCD1 PDGFA PIGQ PRR7 PUSL1 R3HDM4 RHBDF1 SLC11A2 SLC17A9 SLC19A1 SLC2A9 SLC51A SLC6A18 SMCO1 SNED1 SPATA2L SPATC1L STX1A TBL2 TCF3 TFCP2 THEMIS2 TMEM270 TMEM278 TNFRSF4 TPPP3 TRIM50 TSPAN4 UQCR11 VWA1 ZDHHC19

Column: 41588_2024_2014_MOESM3_ESM.xlsx-13_27me3_GISTIC_overlap_genes-Unnamed_2
Genes (11): AQP5 ASIC1 ATP1B2 CA4 CSNK2A1 FAM220A FXR2 HIP1 ITSN2 NSUN7 RBM47

Column: 41588_2024_2014_MOESM3_ESM.xlsx-13_27me3_GISTIC_overlap_genes-Unnamed_3
Genes (7): AGFG2 APBB2 AQP5 ASIC1 NSUN7 RBM47 UCHL1

Column: 41588_2024_2014_MOESM3_ESM.xlsx-14_Neuron-like-gene-list-Neuron-like-genes-in-G3_4MB_Smith_et_al_2022
Genes (37): AP5M1 CDH18 CHGB DACH1 DDX31 DGKB DISP3 DLGAP1 DRAXIN EBF1 EOMES ESYT2 GRM8 KHDRBS2 LINGO2 LMX1A MLLT3 MPP3 MTSS1 MTUS1 NBEA NNAT NRN1 PDE4B PTHLH RALYL RPGRIP1 RPH3A SH3BP5 SKA2 SLC6A3 SNCAIP TIGAR TMEM94 TNIK UNC5D ZBTB18

Column: 41588_2024_2014_MOESM3_ESM.xlsx-16_ZIC1_target_TFs_subgroup-Group_3
Genes (54): ASCL1 BARX1 BMAL1 CRX CTCFL DMBX1 DMRTA2 DUXA ETS2 ETV1 EVX2 FOXA3 FOXG1 GATA1 GCM2 GSC2 HNF4A ISL2 LHX3 LHX9 MAFA MECOM MNX1 MYC MYOD1 MYOG NKX3-1 NR1H4 NR2E3 NRL PHOX2A PHOX2B PLAG1 PLAGL1 POU1F1 POU5F1B PPARG PRDM9 RAX RAX2 RBPJL REL RXRG SIX2 SOX10 SOX14 SPZ1 TBX21 TFAP2C TLX2 VSX1 VSX2 WT1 ZFP42

Column: 41588_2024_2014_MOESM3_ESM.xlsx-16_ZIC1_target_TFs_subgroup-Group_4
Genes (55): ARGFX BARHL1 BSX EBF1 EMX1 EN2 EOMES ESX1 FOSL2 FOXA2 FOXP2 GRHL1 HES2 HLF HMX2 HMX3 HOXB13 HOXB5 HOXC12 HOXC13 KLF1 LBX1 LHX1 LHX5 LMX1A MEIS2 NEUROD2 NFIX NHLH2 NKX6-3 NOTO NPAS2 NR1D1 PAX7 PKNOX1 POU2F1 POU4F2 POU6F1 PTF1A SIX1 SOX11 SOX4 SPIC STAT5A TBX5 TCF21 TFAP2E TFEC VAX2 ZBTB18 ZIC1 ZIC4 ZNF423 ZNF680 ZSCAN4

Column: 41588_2024_2014_MOESM3_ESM.xlsx-16_ZIC1_target_TFs_subgroup-SHH
Genes (96): AR ARID5A ARX ATOH1 BARHL2 BCL6 BCL6B CDX1 CDX2 CEBPA DLX1 DLX2 DLX6 DMRTA1 DPRX DRGX EHF ELF3 ELF5 ESR2 ESRRB FOXB1 FOXD2 FOXD3 FOXE1 FOXN1 FOXO1 GBX2 GCM1 GLI2 GSX1 GSX2 HES5 HMX1 HOXA1 HOXA10 HOXA2 HOXA4 HOXA5 HOXA6 HOXA7 HOXA9 HOXB2 HOXB3 HOXB4 IKZF1 INSM1 IRF4 ISX LBX2 MAFF MIXL1 MSC MYCN NFATC1 NHLH1 NKX2-2 NKX2-3 NKX2-5 NKX2-8 NKX6-2 NR1I2 NR2E1 ONECUT1 OTX1 PAX1 PAX2 PAX4 PAX6 PBX3 POU3F2 POU3F3 POU4F1 POU6F2 PROX1 RARB RORC RUNX3 SOHLH2 SOX1 SOX13 SOX2 SOX3 SPIB SRY TBX18 TBX20 TBX4 TCF12 TGIF2LX TGIF2LY THRB TP63 VAX1 ZEB1 ZNF816

Column: 41588_2024_2014_MOESM3_ESM.xlsx-16_ZIC1_target_TFs_subgroup-WNT
Genes (91): ALX3 ALX4 ARID3A ASCL2 BHLHA15 BHLHE40 CEBPE CREB3L2 DLX3 DLX4 DMRT3 E2F7 EBF2 EGR4 ELK3 EMX2 ERG ETV2 ETV5 EVX1 FERD3L FOXA1 FOXD1 FOXF1 FOXH1 FOXI1 GATA5 GATA6 GRHL2 HAND2 HNF1B HOXC10 HOXC4 HOXC8 HOXD10 HOXD11 HOXD12 HOXD13 HOXD4 HOXD8 HOXD9 IRF6 ISL1 KLF14 KLF5 LEF1 LHX6 LHX8 MAF MEIS1 MEOX2 MSX2 NEUROG2 NFATC2 NKX6-1 NR2F2 ONECUT2 OSR2 PAX3 PITX1 PKNOX2 PRDM1 PRRX1 PRRX2 REST RFX2 RFX4 RORB RUNX1 RUNX2 SHOX2 SMAD3 SOX18 SOX6 SP1 SP9 SPDEF STAT4 TBX2 TCF7 TCF7L1 TFAP2A TFAP2B TWIST1 TWIST2 VDR XBP1 YY2 ZIC3 ZIC5 ZNF75D
